Source: Rummagene, which extracts columns of genes from supplementary tables. Genes are given as human symbols even where the study used another organism, and not in the table's order.

Genes (8): HDAC7, HDAC9, HDAC4, HDAC8, HDAC3, HDAC11, HDAC10, HDAC5
Column: 41598_2017_Article_9439.nxml--Relevance
Caption: of astrocytosis following nerve root cord injury. This would suggest a neuroprotective role for CR2**4**  α7nAChR signaling modulates the patterns of the complement C1Q−C3AR1 network activity implicated into microglial−neuronal interactions and pruning. Antagonistic stimulation of the microglial α7nAChR, but not the agonistic stimulation, down regulates both C1Q and C3AR1 expressions while up regulating C2. This is important to study further because pro−cholinergic drugs are used to treat symptoms of the Alzheimer’s disease, but it seems that at least in microglial α7nAChR signaling the opposite effect, blocking the cholinergic signaling, may be beneficial to help slow down synaptic degradationSingle hit LPS + AC1QAC1QBC3AR1CR2

Paper: PMC5587535
